Paper: PMC11657676
Source: Rummagene, which extracts columns of genes from supplementary tables. Genes are given as human symbols even where the study used another organism, and not in the table's order.

Column: jvi.01382-24-s0004.pdf-0-Unnamed_0
Genes (92): ANLN, ARL4C, ATAD2, ATP5F1E, ATP5MC2, BRCA1, BRCA2, BRI3, CBX5, CENPF, CFL1, CLSPN, COL4A1, COXFA4, EEF1A1, EEF1B2, EIF1, ELOB, FANCI, FHL2, FN1, FTH1, FTL, FUS, GAPDH, GSTP1, H3-3A, HELLS, HSP90AA1, HSPA8, KIF20B, LDHB, LDLR, LGALS1, MAP1B, MIF, MKI67, MMS22L, MT-ATP6, MT-CO1, MT-CO2, MT-CO3, MT-CYB, MT-ND1, MT-ND2, MT-ND3, MT-ND4, MT-ND4L, MT-ND5, MT-ND6, MYL12B, MYL6, NASP, NDUFS5, NKTR, NME2, NNMT, OAZ1, ORC6, OST4, PCM1, PFDN5, PFN1, PNN, POLR2J3, PPIA, PRKDC, PTMA, RRM1, RRM2, S100A10, S100A11, S100A13, S100A16, S100A6, SERF2, SH3BGRL3, SLC25A6, SMC2, SMC3, SMC4, SMCHD1, SON, SRI, STIM2, TMSB10, TMSB4X, TNFRSF12A, TOP2A, TXN, VIM, ZFP36L1

Column: jvi.01382-24-s0004.pdf-0-Unnamed_1
Genes (95): ANLN, ARL4C, ATAD2, ATP5F1E, ATP5MC2, BAX, BRCA1, BRCA2, BRI3, BTF3, CALM1, CAPNS1, CBX5, CENPF, CFL1, CLSPN, COL4A1, COXFA4, EDF1, EEF1A1, EEF1B2, EIF1, ELOB, FANCI, FAU, FHL2, FN1, FTH1, FTL, FUS, GAPDH, GPX4, GSTP1, H3-3A, HELLS, HMGN1, HSP90AA1, HSPA8, HTT, KIF20B, LDHB, LDLR, LGALS1, MAP1B, MIF, MKI67, MMS22L, MYL12B, MYL6, NACA, NASP, NDUFS5, NKTR, NME2, NNMT, NSA2, OAZ1, ORC6, OST4, PARK7, PCM1, PFDN5, PFN1, PNN, PPIA, PRKDC, PTMA, RACK1, RRM1, RRM2, S100A10, S100A11, S100A13, S100A16, S100A6, SERF2, SH3BGRL3, SLC25A6, SMC2, SMC3, SMC4, SMCHD1, SON, SRI, STIM2, TMSB10, TMSB4X, TNFRSF12A, TOMM20, TOMM22, TOP2A, TPT1, TXN, VIM, ZFP36L1
